Source: Rummagene, which extracts columns of genes from supplementary tables. Genes are given as human symbols even where the study used another organism, and not in the table's order.

Genes (7): PDX1 NEUROD1 GCK HNF1A HNF4A HNF1B KLF11
Column: v1.xml-Table_1-Type; v1.xml-Table_1-Gene

Genes (7): PAX4 INS APPL1 CEL KCNJ11 ABCC8 BLK
Column: v1.xml-Table_1-Type_1; v1.xml-Table_1-Gene_1

Genes (15): FBN1 GRHL3 DYNC2H1 ATP6V1B2 SLC6A19 TWNK GJB4 MIB1 SCN1B WDR36 COL5A2 INS RPTN GLI2 RFX6
Column: v1.xml-Table_4-Gene

Paper: PMC8530905
